Paper: PMC5788912
Source: Rummagene, which extracts columns of genes from supplementary tables. Genes are given as human symbols even where the study used another organism, and not in the table's order.

Column: Table1.XLSX-STable_6-Unnamed_2
Caption: in which 0.25% of the genes were shown in the table list (Supplementary Table **6**)  Induced KEGG signaling pathways  Click here for additional data file
Genes (6): LAMA3, AADAT, MYL2, MAP3K6, MGAT5B, GEMIN7
